Paper: PMC12063648
Source: Rummagene, which extracts columns of genes from supplementary tables. Genes are given as human symbols even where the study used another organism, and not in the table's order.

Column: sciadv.adt7488_sm.pdf-2-C1
Genes (5): C2, C3, C4A, C5, DYNC1I2
